Paper: PMC12997437
Gene lists read by software from the paper's tables and supplementary files (Rummagene). Names were converted to human gene symbols, whatever the organism studied; row order is not kept.

Column: v1.xml-TABLE_2-Unnamed_3
Genes (6): DEUP1, FOXP2, NPVF, PKD1, SMC2, TGFA
